Paper: PMC9428860
Gene lists read by software from the paper's tables and supplementary files (Rummagene). Names were converted to human gene symbols, whatever the organism studied; row order is not kept.

Column: mmc2.xlsx-Supplementary_Data4-gene; mmc2.xlsx-Supplementary_Data4-symbol
Caption: Supplementary data 2
Genes (20): ADH1B, BAG3, CX3CR1, EPHA5, FOXJ1, GABRE, GEM, GPR4, HSPA6, HSPB1, KCNE4, LCN10, MPZL2, PLA1A, PPEF1, SERPINA5, SLCO4A1, STEAP4, TEAD2, TNFRSF10D
